Paper: PMC13577902 (part 1 of 4)
Source: Rummagene, which extracts columns of genes from supplementary tables. Genes are given as human symbols even where the study used another organism, and not in the table's order.

Column: 43587_2026_1207_MOESM4_ESM.xlsx-S5_ShortStop-Unnamed_3
Genes (1800): BMPR2, PHF20, RPS20, RASGEF1A, SLC25A24, FZD3, FAM120AOS, RXYLT1, PDIA3, NDUFB1, NYAP1, SRRM1, UXT, WDR3, BFAR, PSD2, MBNL1, ATP2B4, SNW1, AMER2, SLC30A9, SNTA1, CTXN2, GAA, HIGD1A, PFDN1, TRAK1, YIPF4, RIDA, AMBRA1, SERF2, TYRO3, NSFL1C, VPS25, PLCL1, MDP1, CDK2AP2, MUTYH, SLC12A5, PABPN1, UBE2A, SNX17, DDX54, LRRC23, RING1, CELF3, FAM204A, PUSL1, ADD2, NFIA, HIGD2A, DBN1, SAT2, ZNG1C, PCNP, ANKRD12, GLRX2, PPP3CB, LYRM2, MAN1C1, EGLN3, CENPS-CORT, IER2, CEP126, MT1M, TNFSF12, GOLGA7, DCXR, HDLBP, TMTC2, CTTN, GPM6B, KCNIP4, HS2ST1, CDKN1B, TACC2, UNC119, INTS6, DCUN1D5, AKAP12, ANKRD49, COQ6, NAP1L2, EEF1D, TCF4, CHD4, ZCCHC24, NEDD4L, SEM1, UQCRB, DHPS, HDGFL3, TMTC4, FHL3, RNF220, GOLGB1, LANCL2, TRIR, FMNL3, SAV1, PPP2R5C, WDR33, CIAO1, KIF1A, ISCA2, ZNF521, HMGCLL1, RBBP8, FAM32A, RNPS1, MAP1S, SMAD2, FADS1, MVK, TMEM63A, TMEM125, MYBPC1, DKK3, PLCB2, ALG11, CDKN1C, VDAC3, NINJ1, RBCK1, FZD1, TRIM9, RPL13A, ARIH2, RAPGEF4, RPL37, RPL31, ROBO1, CPLX2, CTR9, CCT2, ZFYVE21, NAP1L3, AHSA1, CPSF3, SH3GLB1, NLRP1, TRIQK, PIK3C3, TNRC6A, AMIGO3, SPIN3, RBIS, GBP2, ZBED11, STK35, LDHB, MT1X, PRKACA, ZNF566, STXBP2, DNAJC8, PEA15, FBXW11, PSMC4, CASTOR2, PGRMC2, AP2S1, NTMT1, NUTF2, WASF3, PLA2G12A, PDXK, CCDC107, MAPRE3, ALDOC, YTHDF2, CCT6B, ATP5F1D, SRGAP2B, MPI, RPS17, ATP1A2, APC, TUBA1B, RPS21, OPN3, REEP6, EIF4B, RPS4X, RIC3, NT5C3A, PTK2B, PTMA, SDR39U1, CADM1, MLLT3, DIXDC1, ARB2A, PRKN, MRPL55, CIB1, DYNC1H1, SLC35A5, CARS1, SLAIN1, NCOA1, ARL5A, ZNF132, RFK, CTSH, RPS15A, PGAP3, DPP7, MRFAP1L2, ETV6, RPS19BP1, ZNF624, RPL11, PYM1, HMGN3, EIF3E, FOXD1, EIF2S3, SH3GL3, SNRPD1, TERF1, HNRNPH1, CDK5RAP2, NRXN1, CCDC71L, PRKAR1A, EMSY, CAPNS1, SH3KBP1, ZSWIM8, PCDHA6, FBXW5, NEUROD2, SPECC1L, DBI, CALM1, PSMC3, GRIPAP1, LAMTOR1, TM2D2, TULP4, ARIH1, C3orf80, RTN4IP1, PRDX5, KARS1, TRMT1L, MANEA, PMP2, PABPC1L2B, SPG7, LTO1, NDUFA6, HNRNPA2B1, ATP8A2, GNAS, POMZP3, DPP6, SPAG9, SBNO1, PEDS1-UBE2V1, DYNLL1, LOC128031833, PNMA8B, HPSE, RNF19A, HPS4, ZNF337, MT2A, NUCKS1, CAMLG, GPRC5B, EBLN2, PAM16, CNIH4, RCAN2, ASCC1, TAP2, SRSF7, CST3, SLCO2B1, MRPL33, CKLF-CMTM1, PHLDA1, NDUFA5, PANX1, SBF1, PHKG2, PSMB3, LSM10, PSMA6, GNPTAB, GABBR1, PSMD9, RNF138, PON2, RPL27, ETFB, SLC25A27, SNCA, INPP5E, SUSD1, OPALIN, SMIM7, PITPNA, GMFG, TMX2, RARB, VPS4B, PRDX6, HMGXB4, MDM4, ADAM9, PSMG4, BABAM1, MEST, ADCYAP1R1, GABARAP, DIS3, SNCB, MED7, NPM2, COPS6, PHACTR3, PSMD4, FDPS, CTNND2, RWDD4, CHMP4A, RPS27L, PDZD11, CAPN3, TMBIM4, SLC1A3, ERI2, SNCG, LOC128071547, GET1, LIG3, ATP6V1A, SERP1, PRR13, SSBP3, RGL1, GUSB, DNAJC4, CBR1, NME2, INO80D, MAOA, PLD3, ING3, ARNT, NT5DC1, IMPDH2, TMEM106B, USP53, PKM, SAT1, SHC2, EGLN1, ARL16, NDUFA11, NDUFB9, INO80C, VPS45, HERC4, TOX2, VPS26A, TBPL1, FOXO3, DYNLT5, LTA4H, MBIP, UBE3A, SRP14, MMAB, APP, PTOV1, PCDH7, RAD23A, NME1-NME2, COX6B1, TAGLN, GPR135, H3-3B, MAPK3, DRG2, CASK, RORB, CUL5, PKIA, HRAS, HBB, IFI27L1, HSBP1, ARFGEF1, ATF2, SEPTIN11, HNRNPUL2, SSNA1, ERICH1, VAMP8, C12orf57, MXRA7, ASPDH, EPS15L1, HIF1A, CCND2, SOX12, EMC4, TBC1D12, PLXNB1, SPECC1, MXD1, GPC4, HBA1, MCRIP2, CPNE1, PTPRR, MSRB3, PSMA3, LSAMP, S100A1, TUBGCP2, XRN2, DPCD, ASCC3, BCL2L1, MTFP1, TRAPPC5, ETFA, CLASP2, SLC30A5, POLR2I, SERPING1, ZC3H4, H2AZ1, LYRM7, GTF2IRD1, PLEKHJ1, TKT, SPOUT1, PSMD5, DCTN6, TOMM7, POU3F3, EIF2B5, AP1S1, MT1E, UBE2D3, TMEM88, ATP6V0A1, RTN3, STX4, TKFC, ECHS1, CYRIB, PVALB, NKAIN4, CCNDBP1, SLC25A44, ATP5PF, ACOT13, HLA-C, MAN1A2, STAC2, PGAM1, LGALS3, SRRM4, TUBE1, GTF2A2, ODF2L, TOM1, NDUFS3, PCDHGC3, NSL1, ENDOG, TMEM126A, ASXL2, PTGDS, TMEM179B, C5orf24, SLC35B4, MSRA, TSPO, MAP2, CNOT7, CAMK2G, PPARGC1A, SLC27A5, NACA, TXNDC17, ASAH2B, MAPK10, RPRD1B, AHNAK, FBXL14, OMG, TMIGD3, ACO2, ABR, TAX1BP1, ACP1, CLVS1, LYRM9, KRIT1, VDAC2, ADIRF, TUBB, SENP2, ACTR6, GPR85, RNF4, POLR2H, TLE4, AP2A2, MIER1, SRC, CFAP298, NBDY, COMMD6, TXNDC9, SMIM24, IRF2BP1, CPSF7, JAGN1, KXD1, CMC1, GCLC, NOB1, IMMP1L, CFAP410, PCDH10, CAND1, TAOK3, ZNF584, SELENOK, BCAS3, NBL1, ALDH5A1, RPL22L1, PPIA, NOSIP, ARL6IP5, TUBB4B, ATP6V1H, TRIM36, ZNF672, NCAN, CEP76, YARS2, KLHL5, YIF1A, RPL24, TBC1D20, COA8, PGM2L1, EXT2, CLTC, VAC14, PSMD2, NEO1, COPS9, COPS7A, GDAP1, COXFA4, ITGB1BP1, PCYT2, KLHDC7A, PHGDH, EHBP1, MAP2K1, ENO2, CDK7, HIF1AN, TMEM50B, VAMP1, LSM7, ATP6V1B2, CAPZA2, UTP14A, REEP5, SRPRB, MAP7D2, BRD2, TRAF3IP2, SMG9, VPS35, SEC11C, BOLA2-SMG1P6, GID4, SIK2, MCRIP1, SRD5A1, STXBP5L, COX7A2, CYB5R3, MRS2, PANK3, UBE2E2, FNDC3B, ABHD16A, RYBP, SEMA7A, DCLRE1A, BAMBI, CDK13, SMIM19, ANK2, SUSD4, NMT1, COX6C, VAMP3, RPL22, IFI27, NHLH2, ELOB, PLAAT1, NDRG2, SPMIP6, UBXN7, LGALS1, HEXA, TRAPPC4, SLC25A39, HOPX, TCF25, NOPCHAP1, LIAS, PRKAR2B, TXN, UBA1, DCAF11, TMEM144, RASGRF1, COL9A2, TUBB6, POLR3C, NXN, DIDO1, TMEM106C, SPRING1, POLN, TNFSF13, ORMDL2, BIRC6, ATOX1, TOMM22, RGS19, KIF9, FAM8A1, HABP4, PCIF1, HACD4, DERL2, SARAF, LTN1, RPLP2, PSMB6, HGS, ATF7IP2, COPZ1, SUMF2, NTRK2, MRPL9, PFN1, IGF1R, TMEM69, SUCLG1, EIF4H, GORASP1, RPL36A, RTN2, ITPR1, PDK2, ZNG1B, GABARAPL2, LY6H, SLC49A4, COX8A, NECAB1, BCL3, NSMF, HRH2, TRMU, METTL21A, HNRNPU, GNRH1, GRWD1, JAKMIP2, RNF146, MRPL52, VEGFC, COX4I1, OVCA2, TCEA1, AGBL5, DCP2, COX7C, RANBP10, TSC22D1, ACAT1, LAMTOR5, STARD10, PET100, SNRPD2, URI1, SGMS1, RBMXL3, LRRC27, CDC37, ZNF267, CKMT1B, PPP2CA, CUEDC2, MAP2K2, AAMDC, ITPA, NDUFA10, MAGOHB, PPP3R1, CHORDC1, CALHM2, TMEM208, LRRC8A, AREL1, ZNF638, NADSYN1, ZNF544, RFC2, ILK, DIPK1A, FKBP1C, CCDC82, GSTM3, PDE7B, MAX, RPS2, ATP5MG, NDUFA13, LNX1, LSM12, LOC128092250, GNAI2, PHF21A, SCN2A, ST8SIA3, DCTN2, RPL27A, DCAF8, POLR3D, CHN1, ARPP19, COTL1, CLN5, PRICKLE2, BCL7C, CRYZL1, DGUOK, GDE1, TASP1, RHOC, RHOA, CUTC, NRAS, SYTL4, HSD17B4, YWHAG, CKB, CD63, FOXK1, KDM7A, CUTA, AIF1L, FABP3, SEC22B, HBA2, BLCAP, CBX7, SLC44A3, TMEM14B, SUPT7L, TXNL4A, IPO7, TCAIM, GSG1L, NAMPT, QKI, TMA7, ARF5, ARFRP1, LAMTOR4, DNAJB14, ADD3, SLC38A6, ECSIT, MRPS28, CFAP68, ARID4A, S100A16, IDI1, REEP2, RPS6, NDUFB7, CREB1, RPGRIP1L, H3-3A, ANXA6, LSM4, RGS5, RPS5, RAMP1, METAP2, TRA2A, GPX4, RAP1A, RIC8A, CRYL1, UBR4, IKBKG, ENY2, C8orf44-SGK3, ST8SIA1, ZFC3H1, ATG101, RACK1, RPS11, COMMD5, SEPTIN5, SMC6, BRD7, ACADM, ZNF460, ATP5PD, ANAPC11, EFHD1, STK32C, TNKS, NSUN4, POLR2F, RASAL3, VAMP2, CD83, NAT9, PFDN2, SFXN3, ZNHIT2, WAC, MAP1B, CLIP3, METTL9, TFAM, USP46, ANKS1B, TMED2, VDAC1, RAB3C, NTM, HSP90B1, TUBB2A, PTK2, AK2, RPS9, FSTL3, TUBB4A, TPT1, ADRB1, MEF2D, MIEN1, STX8, GNG2, NUCLEOLIN, PDE4DIP, MBD6, CCS, C11orf98, LOC128706666, STAU2, YWHAE, RPL19, MT1F, APPL2, DAAM2, JADE2, BLOC1S1, MZT2B, PRKCB, PTPN18, GFER, FERRY3, LSP1, C11orf96, RNF181, NDUFS4, EXOSC2, RTF2, NDUFB6, DGCR6L, ARK2C, ATP5MC3, ABHD14A, KCTD17, ACTR8, STX10, TIMM17B, GFPT2, AP4B1, RPS24, MRPL27, ZFP91, IRS4, SLIRP, SLC9D1, ZHX1, AP3S1, VKORC1L1, POLR2J3, ANXA1, SLITRK1, RND2, CTDNEP1, SMIM13, LRRC14, GOLIM4, RBP1, MRPS33, DEFA3, MIX23, CCSER1, BBS2, WBP2, PLP1, OXLD1, GGCX, ATG9A, SCYL1, DNAJC15, MT3, ATP6V0B, NACAD, NIPSNAP3B, INAFM2, YIPF6, PRDX1, EIF2S1, LASP1NB, FHIT, DDT, RSPH3, RABEP2, HSP90AA1, CAMK2A, TOMM5, WDR83, CORO1C, DDX24, ENOX1, TFPT, RHBDL3, FAM240C, TUSC2, PSENEN, PCBP2, NME3, COP1, BLOC1S6, FN3KRP, KATNAL1, KIDINS220, HSD17B10, QARS1, SPA17, KIF21A, SLF1, PLEKHO1, ZDHHC21, RPS16, DNAJC12, MYO18A, LUZP1, SERP2, SMIM45, DPH1, CDK5RAP3, VPS29, CCDC25, USP22, BST2, MKKS, SIGMAR1, CCDC24, UCKL1, CIBAR1, DROSHA, LITAF, RHOB, GPCPD1, CHD5, SEPTIN8, RGS7BP, DCUN1D1, CCNG2, ACOT7, SERINC3, PPOX, SLC2A1, NMB, TTC1, HDDC2, TRPM2, EMC10, CWC15, TTLL12, BLVRB, UBE2V2, C14orf93, VSTM2A, STIMATE-MUSTN1, GCFC2, MICOS10, GNPNAT1, FKBP1A, DNM3, SPOP, RPLP0, CCT6A, PIP5K1C, NARF, APOD, EPDR1, NUBP2, PDK3, LOC127933115, NPRL2, TRAPPC2L, MYO5A, CDH10, TTC7B, CHRNB1, NOLC1, IFITM10, ATRX, RPS12, GTF3A, TMEM205, ATCAY, TMEM203, NDUFB5, RBFOX2, OSGEP, PLPP1, STAMBP, ATXN2, CYP46A1, NDUFS7, CSTB, PPP6R2, CEND1, OTUD4, EXT1, MRPS18C, ASDURF, PEG3, PDE1A, HHIP, EEFSEC, SSBP2, KGD4, SAR1B, TMEM94, FLOT2, GPALPP1, RPL29, UBE2L6, COPS3, RPL36, ZNF385A, TRIM45, FIBP, SFPQ, EIF5AL1, COX7B, MBP, GOLGA2, MMP16, COX17, RPL28, IFITM1, SBDS, ETHE1, ATP5PB, PTPRC, ATP5MF, HSPBAP1, GDI1, PSMB4, CFAP221, TOX4, SLC25A11, ZNF814, HEPACAM, ZNF385D, HSPD1, CA11, MACROH2A1, CRNKL1, TPI1, FAM217B, USP16, PNRC1, ADCY2, PSPC1, CUL3, PSMB10, IRS1, DIPK2B, ZNRF2, FUS, NAA38, ZFP90, CAP2, ASPHD1, CFL2, WDR45B, UCHL1, OSTC, SPCS1, ERGIC1, CDH11, PPP2R3A, OGFRL1, SYN2, LMBR1, MRPL13, GNB5, LDHA, SRP54, SHISA4, PCSK6, LY6E, IGFBP6, COX16, ARF1, ATG4C, MPLKIP, CDK5R2, TTC8, DENND5A, IFI27L2, UPF3A, PCDHB14, RAB6B, MAP2K7, EPHA4, VPS33B, ETNK1, MRPL51, CSRP1, SH3YL1, PPP1R37, RAB3GAP1, TBCA, ACAA1, EIF3K, ANP32D, SNAPC5, FAM171B, RAB18, UBALD2, TAX1BP3, BBX, RPL8, RFTN2, DAD1, GPX1, RPL9, RPS6KC1, SDAD1, PPP1R14B, PHLDA2, CETN3, ING4, CKAP5, PPP1R14A, HACL1, EZH1, PRSS3, LHPP, FAU, URGCP, PSMD10, BBOF1, SRSF1, ATP6V0C, SNAP25, SERPINF1, QDPR, ENO3, ZNF704, PSMD7, SLC7A11, TATDN1, CANX, CALM3, TEX13C, WASF1, PCDH9, TPM1, FXYD6, ACTR10, SULT4A1, HSP90AB1, MYL6, JTB, ABCF3, LBH, GPR161, B4GALNT4, ILRUN, DEXI, TLCD5, ATP5MC1, HAUS1, STIMATE, SCRG1, RXRA, C12orf76, OLFM1, NDUFA12, PSME1, ENO1, NFU1, GGCT, ATP5F1A, ARMC7, SLTM, TUBB2B, TFDP2, GGT5, SPTAN1, SKA2, IQSEC3, PRKAA2, P2RY1, ACP6, MICOS13, U2SURP, SNAPC2, CHMP1A, MRPL48, RPL35, LCP1, NDUFB2, SIKE1, SYP, PIGH, CTSF, ADH1B, NBEA, SIRT2, LSM8, FOLR1, FOXK2, SOX11, UBE2J2, SSR4, NCBP2, QPRT, PDE4B, UQCRC2, TMEM126B, CENPP, RWDD1, SLCO1A2, RIMS1, COMT, NRARP, PDXP, PTPN11, EEF1A1, GSTO1, RPL14, ZNF771, ZNG1A, RHEB, KCND2, RPF2, RPL7A, ZNF302, TMED10, SLC39A13, CADM2, TLE5, AMN1, RPS3, EPHB1, NKAIN2, DNTTIP2, SF1, SCOC, RPL26, TMEM9, HNRNPUL1, RPS15, CHURC1, ELOVL2, CRYAB, FXYD7, CBFB, MPV17, SUPT3H, AMPH, FAM43A, UBR3, COBL, FABP5, THUMPD1, ZBTB4, SGCB, PRMT2, CX3CR1, MGST3, ZBTB48, LZTFL1, EIF3F, PTCD3, UBL4B, ATP5MC2, MACF1, DNAJC19, PKIG, NRCAM, EEF1E1, P4HTM, TBC1D5, CCT5, RPRD1A, C1orf54, RHOBTB3, PCDHB10, NME9, ACTG1, LZTR1, NBPF10, OARD1, PSMD13, ZNF470, MFF, ATP5F1B, HIPK2, CAMK1D, KAT5, UBL7, FAR1, GPR4, SNX6, AGTRAP, EFR3B, PLA2G6, AKR1A1, RPL18A, NIP7, ISCU, RNF187, FAM20C, KHDRBS3, MRPS15, PRKCE, ARHGDIA, DERA, RAD21, METTL5, EIPR1, BHLHE22, MRPL11, TM2D1, NR2F2, PDE6D, BSCL2, MRFAP1L1, GIT2, RNASEK, TNS2, HSDL1, EXOSC3, PPIB, PSMG3, AGAP3, RNF41, TRAP1, RPL18, MANBA, DDX25, UCK1, NDUFC2, DGKB, GNPTG, LARP1, UBR7, VPS35L, CAMK1, ABITRAM, NAV1, AMACR, STAT3, OXSM, SEMA6A, MBD3, ST7, NAA20, RPL23A, FAM193B, DORIP1, MAZ, ADPRS, HNRNPA3, PCM1, PTN, PIK3R1, PPP6R3, GAS7, NUDT3, G6PC3, RYK, LOC112694756, SMIM10, NCBP2AS2, PURA, RAD51D, KMT2C, GBA2, CCDC12, MDH1, TMSB10, FAM3A, SMURF2, ENTREP1, RPS18, MDH1B, MED16, KRTAP5-11, PLSCR4, CAMTA1, SYNGR3, PLCB1, SATB1, NR2F1, GNAO1, CAMKMT, GATD1, ERVK3-1, PATZ1, RPL30, NPHP1, RAB11A, ALDH3A2, TMEM258, VCF2, NRN1, CCDC157, ACADVL, SOD1, NEDD8, CRYZ, XPR1, TMSB4X, RPS13, KCNB1, RPL35A, BTF3, FAM162A, PAFAH1B1, GNA12, CYB5B, NCAM1, PSMD1, FIG4, WDFY2, CFL1, EEF1A2, EXOC4, SNRPB, MCL1, NCOR1, MT1G, NHERF1, ODAD3, MMS19, UBQLN1, KHDRBS1, LNPK, SMIM14, GPR61, DYNLRB1, TMEM158, TUBA1C, MARCHF5, RPS3A, PDCD11, CMC2, NDUFB4, PDHB, PEBP1, GREB1, ABHD14A-ACY1, MTMR10, COX5B, STK24, SETD7, DNAJC25, DTNA, SNRPF, TM7SF2, SMIM20, NCKAP1, PSMD14, NAP1L5, EED, PPP1R11, PPP1R7, PLEKHG5, UNC80, CSF3R, CCDC167, NPC2, AGO3, ELL, RABAC1, PUF60, NAE1, NOP16, JMJD7, TSLIG1, DNAJC24, HACL2, PLCD3, PRKDC, ACSL6, PHB2, UTP3, MRPS24, SUPV3L1, RPS6KB2, RPL17-C18orf32, ZBED6, BCL11A, NPM1, UBA52, TJP1, HIP1, ANKRD39, POLR1D, OSBPL1A, KCNJ10, FLOT1, IER3, KRTCAP2, NOP10, OGDHL, RPP25, PSMC1, ATP6V0E1, FAM168B, TRIM16, ECH1, EEF1B2, LANCL1, MACIR, HNRNPD, ARMH4, GOSR2, IFIT1, DPM1, ACTN1, SCAMP2, C1QA, EPOP, ATP2B1, RPS25, DTYMK, HINT1, PGD, SUCLA2, ATP6V1C1, TXN2, CPSF2, UNC13A, GRK4, NUDT14, IDH3G, NBN, ARNT2, COX5A, RPS23, HEBP2, MED17, RAN, APOC1, SRI, USE1, MORN5, SH3GLB2, UQCRH, ZNF75A, RAB3A, TSNAXIP1, SCO1, SRSF5, RNASET2, GFAP, GRTP1, LRRC49, PPA2, PRKAG2, IFITM3, STX17, BTRC, NDUFA3, BZW1, TBC1D24, P4HB, SUPT4H1, ADCY5, IFITM2, MTERF1, ZC3H11A, GCHFR, ATM, ATP6V1E1, RASGRP2, SPRED1, GABRA4, ZNRD2, PRDX2, STRN4, TP53I3, DHX38, ATP6V0D1, ILF3, TOMM70, MRO, ARL8B, NME1, TTC33, CYP20A1, ABAT, DBNDD1, EBAG9, PAPOLA, C1GALT1, MRPL19, ACYP2, MAP4K4, RSRC2, PMPCB, GPANK1, RNF130, DMXL1, GAPDH, RPL23, CYB5A, CDO1, MEIS2, S100B, GNG7, ACSL3, EWSR1, MATK, ALDH2, TMEFF2, GAS1, HDIP1, C3, CARD19, LRRC59, NT5C, ASAH1, MRPL21, PSMB7, CTSZ, IFTAP, MDC1, FAHD2A, VKORC1, THAP5, GAREM1, PPP1CC, HSPB1, DNAJB4, LMO3, POTEM, WTAP, AGFG2, CCDC28B, GRHPR, DLAT, SRP9, DNM1L, MGAT2, PYGB, HEXD, HOOK3, SELENOT, TSTD1, C11orf24, TOMM20, CASC3, PDCD5, MAPK8IP1, AXIN2, HSPE1, MRNIP, KIF3B, FABP7, TMEM134, RBM34, ZNF883, ZNF701, MRTFB, VRK1, ANKRD11, DBP, TRIM37, TAS2R1, PABPC4, MYLK, TGFB2, BCAN, CTNNA1, SCAMP5, CPNE4, PSMC6, VWA8, NHP2, PPA1, CPLANE1, SEPTIN2, TTBK2, DAZAP2, RPS19, NDUFB11, NDRG1, TAF12, ELOC, NPRL3, LSM5, RPL3, YWHAZ, BCCIP, CRMP1, SERINC1, DUT, CENPX, SNX3, AIFM3, FBLN5, IARS1, SOD2, SH3BP5L, PIN1, ACBD7, FTH1, ILF2, EEF1AKMT2, ING2, PFDN5, UBL4A, CENPT, PLEKHA1, CTNNA2, LMO4, RPLP1, NDUFAF2, COQ10A, DAAM1, NEBL, EIF4A2, AARS1, MTO1, MAPT, TYROBP, CFAP184, EOLA2, GUCA1A, PREP, RRAD, PDE2A, MKNK2, TMEM271, RBM17, ZEB1, N4BP2L2, SLC20A1, ALCAM, RELL2, NTPCR, RPL38, RNF13, RNF227

Column: 43587_2026_1207_MOESM4_ESM.xlsx-S6_scRNA_Enrich-Unnamed_1
Genes (1956): ATP5IF1, CTSZ, NT5E, CDK13, RAB1A, STXBP1, LYPLAL1, POLN, CRABP2, ETV6, AK2, ALDH3A2, CFL1, TRAPPC4, CNEP1R1, DCPH1, BEX2, PLPP4, VEZF1, G3BP2, S100A11, SYNE1, SLC35A5, C3orf18, NUDT8, WWC1, CYB5A, NGLY1, RPL31, SPG7, KIF21A, APOL2, AQP4, C1QTNF9B, PKIG, NDUFB5, XRN2, GMFB, TRAPPC6B, CHCHD5, YIPF4, UBALD1, GSTA4, ZNF160, RAD23A, DERL2, TP53AIP1, KLHL7, POLR1D, LRPPRC, CXCL2, ARMH4, APP, FAHD2A, PCDH9, POU3F3, HDHD5, SLC29A3, ARHGEF25, SART3, DEFB131B, LGALS3, PLXNB1, KDM2A, SACM1L, SLC30A9, VMA21, C6orf52, CTTNBP2NL, ATG12, GMFG, NMB, RCC1, SMIM13, VKORC1L1, MPV17, TMSB4Y, TUBB4A, TKT, SPRED1, GADD45A, MAP2, ACAA1, CPSF6, DCAF11, MPC1, RHBDL2, DRAM1, FAM184A, SLC9A7, OXLD1, PDK2, GNG5, PROCR, METTL23, B2M, GNPNAT1, SYNGR3, RPRML, ATP6V1B2, COP1, KLF10, SLC44A3, ATP6V0E1, NUPR1, GALNT17, HBA1, GNG10, DKK3, PLGRKT, PPIL6, SNCG, BDH1, DNAJC12, TRIM47, NBL1, ZMYND8, CDH11, TTC33, LEAP2, APBB1, ESRRB, CPSF1, HNRNPH1, TEX30, CLASRP, SRSF3, USP11, EEF1A1, KCNJ10, ASAH1, TAF13, UQCRB, KLHL35, LYPD6, PAQR9, PHGDH, PTOV1, EMSY, TUBA1C, CPSF2, OLFM1, ACADSB, GPALPP1, ABHD14A-ACY1, CHMP1A, UBL5, FHIT, HAAO, ZC3H4, HTR1A, HSPH1, C5orf46, FRMD5, MICAL2, PDE4B, TIGD5, ZFAND5, MAPRE3, BCCIP, UNC80, CORO1C, BLOC1S2, YPEL5, BRWD1, LDHB, TMEM14C, RBM41, EIF1AX, MDGA2, SUGT1, TUBGCP2, SLN, PRPF40B, SMIM10, CCDC71L, SCRG1, SDF2, NCSTN, CDC42EP5, SH3BGRL, SRXN1, RASGRF1, GABPA, TMF1, STK35, KCNH7, EFR3B, NXT2, GARNL3, KYAT1, RALA, RAB23, CD81, GPC4, FAM168B, GOLGA7, IP6K2, MEIG1, OGDHL, BAX, TSGA10, QDPR, SYTL4, SNCB, RPL11, MRPL55, PPA1, MATK, LONRF2, ARID4A, MXRA7, RAP1GAP, RAB8B, TEX53, GFAP, HAUS2, SELENOM, GSPT1, CHL1, C18orf32, TCEAL9, TCF25, SPECC1, BEX5, BDH2, STUM, TANC2, SMIM35, RSPH3, GABRA4, MAP2K1, AK4, MRAP, MED30, ARHGEF10L, RPL36AL, KIF5B, CAMK2N2, LASP1, PPP1R7, LYZL4, NAV1, WDR47, MAPK12, UBL4A, CA11, DSTN, INO80D, RYK, NTRK2, RPRD1B, GABBR1, RTF2, SLC31A2, U2SURP, RBM17, RPAIN, COX5A, CST3, PIK3C2A, QKI, PDXP, RHOT1, CAMK2B, REPS2, NRL, CAMK1, NOVA2, ANKRD24, HRH2, RPL5, GJA1, NRN1, FN3KRP, KCTD2, ECD, SLC22A4, SIRT1, MTFP1, SOX12, CAV1, SKA2, CTNNB1, TCTA, MCPH1, C1orf115, GCNT4, FGF5, RND1, PCBP2, SERF2, TUNAR, FHL3, APOC1, HMGN4, ZC3HAV1L, EPB41, C3orf80, DEXI, DCAF12, CNTNAP2, RHPN2, FXYD7, IFIT1, ATP6V0E2, LETMD1, MAPK10, LYSMD3, SMIM31, PCMT1, GPSM2, EBAG9, SEMA4B, KAT5, SHCBP1L, SYNE2, HNMT, NCAM1, OMG, LMO3, CMTM5, RPS19BP1, UBA52, MMS19, PPIG, ALG14, TPD52L2, KMT2E, PLCB2, PRNP, IGFBP7, SLC60A1, LRRFIP2, GAA, MLX, TNFAIP1, FERRY3, SMARCD3, ACTR8, C12orf42, MEOX1, DNAJB11, UQCC2, THSD8, ELOVL2, SMIM19, TRIQK, MRPL57, CAP1, APLN, PTH, HEBP1, VWC2L, CCT6B, ACAA2, ENHO, TRRAP, COMT, FEZ1, ILF3, RPS25, DHFR, MNS1, GRIP1, NTN4, NBEA, RPL29, LAMA4, PABPC4, RPP40, PCNP, ALCAM, CXCL13, SMIM24, CISD2, FBXO9, C16orf86, FTO, SF3B6, EXT1, INPP4B, ZNF599, LMTK2, CCDC126, FXYD1, NME1-NME2, CEBPG, ZC3H8, NUP93, EMC10, ABCC5, PIP5K1A, DNAJB1, CDK5RAP2, CD52, LTB, UBAC2, MT1X, GLT1D1, SH3BP5L, ANKFY1, SNRPD3, AP3S2, CAPNS1, C11orf97, FASTKD2, CIAO1, ING4, ANAPC5, SLC6A13, TCIM, ELP6, NKAIN3, FAM32A, JMJD1C, PLEKHO1, SLC6A7, ATP5MC1, YPEL1, LUZP1, NMT1, UBE2D4, COX20, KPNA3, PCGF5, PRMT8, TMEM243, CHRAC1, MCFD2, MTMR2, FAM171B, DUSP16, GNRH1, C10orf143, ABAT, ATP2B4, ERCC1, JPT1, BPHL, PMFBP1, KRABD4, MGST1, SCARB2, COA3, ANKRD12, MYO5A, ADAT2, HMGN1, SNAP91, HOMEZ, SNCA, SIRPA, LAPTM4B, TUBA1A, PCDH10, ANK3, SEC22B, ARL8B, RPS12, ING1, THUMPD1, RAB11A, GCFC2, SH3BGR, TRIM36, MORN4, HINT1, IFI6, DMD, PLPPR1, ITGB8, RFC5, EIF5A2, ATRNL1, RPS24, GNRH2, MPLKIP, NDRG4, VDAC1, ATF6B, URM1, NAT16, PGD, MED22, LEPROTL1, BATF3, CDK2AP2, TFE3, MACROD2, MTCP1, HSPB3, MDC1, ARRB2, PTPN18, TNFRSF12A, GABRB1, RNF227, CAMK2N1, CREBL2, CMTM8, MTMR4, ZNF143, RPS15A, ACP6, ZNF423, EIF4H, NFE2L2, TMEM244, CA4, CCNO, FUS, PRKCZ, SAMD13, ELOVL5, RBBP6, IGIP, SUPT3H, SMIM15, CYCS, CAND1, THRSP, RPL37A, PEX6, MRPL51, THEMIS2, PHLDB1, VAMP1, PAXX, COA6, ACTR1A, ABHD8, RPL22, ENKD1, LRRC26, FNDC3B, ALDH2, POMZP3, PPP3CA, TMEM233, MBD3, EIF4EBP2, ATP5ME, RNASE6, PLP1, CBX1, LYPD1, GDI1, NINJ1, SCOC, SLF1, UNC119B, IQGAP1, ANGPT2, MAD2L1, MBNL1, MTSS1, PRCD, TMEM170B, MT1M, GAS7, DAAM2, PREP, USP22, TMSB4X, WFS1, FAM229A, DPYSL5, YPEL3, CHKB, SEMA4D, MT2A, LRRC20, GRP, HPS4, FAM107A, DYNLT1, RAMP1, PGRMC1, TNKS, CPLX2, CYREN, RIIAD1, MRPL27, MFSD1, PURA, YIPF1, UNC13A, SLC30A5, KRCC1, NRGN, NXN, LBHD2, AMPD2, FLOT1, DDA1, GMPS, CENPA, PANX2, MTF2, ATF1, HSP90AA1, LAMC3, HIF1AN, CYB5R3, EGLN1, SIK2, MAP7D2, FBXO22, MAP1S, HCRT, NUCLEOLIN, RAB10, VPS8, COBL, OSTF1, NR3C1, MAN1C1, LPCAT4, KLHDC3, MPC2, TAC4, GLS, AGFG2, HDAC7, TTBK2, ANKH, IL15, BCAN, PTCD3, FTH1, NDUFB1, RPP14, TMEM167B, SRRM4, NMT2, KCNQ3, PYGB, NEUROD6, GNLY, DTNBP1, TAX1BP3, PRMT2IP, FXYD5, TUBB4B, TIMCC, SZRD1, DYNLT3, CREB1, RNF213, PPP6R1, MRPL52, RPS16, OTUD4, LMNB1, POLR3C, GRAPL, WDR48, NCOA7, ZNF208, SGCB, YWHAB, SNX10, IFITM10, GCKR, RIPOR2, ACBD7, TTC8, CCDC88A, HDDC3, ARL1, GNG2, ENAH, L1CAM, FYN, ATP6V0A1, SPINK13, TSC22D3, HNRNPA2B1, VAC14, PABPC1, RTL8C, ST7, PRKCB, TNPO1, ARHGEF7, LRSAM1, SCLT1, PSMB7, SIVA1, CAB39, ENDOG, HOOK3, CNPY3, HIP1, S100A14, ABHD16A, CHRNA7, MTPN, OXR1, MSRA, SIRT2, C9orf57, TIMM10, HBA2, PPP1CC, ARNT2, RIPPLY3, UQCC3, CHST9, CCDC82, CXCL10, SENP2, FAM43A, TRANK1, C11orf58, RPAP3, HMGA2, AGPAT4, CHCHD10, LDHA, DNAJC18, ACSL4, ZUP1, VPS26A, COA5, ANO4, MAP2K4, THAP2, STRN4, SLC35B4, NCOR1, CTPS2, PWP1, NEFH, CTNNA2, MT1A, C14orf119, GRPEL2, METTL5, UMAD1, UBQLN1, CALM2, HSP90AB1, CTNNA1, RPUSD3, OSBPL8, EXOC8, ACAT1, PVALB, RAP1A, ECHS1, GPCPD1, PCLO, RHOBTB3, KBTBD2, BTBD2, DLX4, PAM16, GNAO1, PGAP3, LIN52, C19orf25, NUFIP2, COX4I1, KDM5C, MEST, HNRNPH3, PHYHIPL, TOGARAM1, DIS3, GBF1, RPS21, SMIM14, PNMA8C, CHCHD4, CXCR4, IKBIP, CARHSP1, IFT38, MAOA, TXK, PPDPF, S100A4, ATRX, FGF1, BEX1, PDXK, FMNL3, ISOC2, DYNLRB2, TTC7B, RNF138, RAB6A, PDE1A, PNRC2, HDGFL3, ZNF19, CINP, MYL5, KDM7A, TP53I3, PCP4, ID2, SCIMP, NTMT1, C2orf68, EIF1B, TMEM178A, EPS15L1, SRP19, CAMKMT, CAMK1D, RTN4IP1, MED17, SKP1, JADE2, STXBP4, HIF1A, DNM1, RPA3, NBPF1, YBEY, NARF, GATC, COXFA4, ATP1A2, DIDO1, ITPR1, GNAL, PCBD1, YAF2, MRPL54, RHOQ, ESAM, SEC63, MEIS2, HNRNPD, TAOK3, MOB4, PVALEF, STX16, RTN3, MRFAP1L1, NACA, MBD6, HGS, CANX, TKFC, MAP1LC3A, LNX1, TXNL4B, SLITRK4, MOAP1, TAGLN, CNIH2, CXCL5, SH3BP4, TCEAL8, IL11, SPTLC1, GUCY1A1, LRR1, TMEM248, GAREM1, RNF41, PSMC1, PPCS, NCBP3, MRFAP1, HDDC2, ASCC3, ATP5MC3, DDX25, SNAPC5, AKT1, CAMTA1, SULT4A1, PSMD1, ELK1, DMTN, MT1G, MYO1B, LTN1, DHRS7B, FAXC, TMEM100, RPS23, MRPL20, FAM177B, PFDN1, ARHGAP5, RAC2, UBE2QL1, TWIST1, MOB1A, MBIP, PPIL2, CACFD1, RBM34, FAM81A, SNU13, ACP1, EIF4B, RPRD1A, METTL26, DCAKD, RGS6, RAPH1, MRPS21, SHC2, TCAIM, HBB, PIK3R1, RABGAP1L, SAC3D1, AP3B2, ACTN2, HYLS1, ANXA6, BET1L, PDS5B, PDIA3, AXDND1, LSM6, CUTC, ATF2, ZFYVE16, HES6, BCAS4, BBIP1, SERTM1, AP4S1, CYB5D2, PRKCG, CPLANE1, ZNF487, NOP2, XPR1, NDUFS5, UCN, KMT2A, SUPV3L1, CCDC12, MRPL50, BMF, MOB2, SELENOP, SAYSD1, FRMD4B, DAAM1, ROBO1, HDGFL2, SYN1, NRXN2, SNX17, SS18, SPTAN1, TRIM9, ARF1, PLA2G6, OSTN, SLC37A3, BOLA3, WSB2, TMEM70, SDC2, RBMX2, DIO2, TIMP2, MCC, RASD1, PDCD6, VAMP4, SLCO1A2, NKAIN1, EIF2S3, PJA1, TMEM106B, COX7B, GOLIM4, RPS3A, ANKRD49, NCR3LG1, TFCP2, TMEM230, RALGPS2, NPM1, PGAM1, CDADC1, MLLT11, BEX3, FMR1, UCKL1, IDNK, RSPRY1, PRKACB, ELAVL4, ZBTB40, ORMDL3, ALDH5A1, ZFP90, NCOA1, CKB, CALM3, DUSP23, SLC25A27, DOK4, PEBP1, ZFC3H1, UBE2J2, CSTF3, KMT5C, ALDH6A1, HSDL2, THAP1, MLANA, WDR91, PHLDA3, TXNL4A, KLF4, CRNKL1, UBA1, PRR3, DNPH1, MLF1, GBP2, BNIP2, TFDP2, ATP6V1A, PLSCR4, TRNT1, IRF2BP1, SLC7A6OS, AKAP7, CAST, CRIPT, HSPBAP1, HNRNPK, ZNF224, GNAQ, ZFR2, MINDY3, AKAIN1, MT1F, GSTP1, SDHAF1, ZNF680, DENND5A, NUCKS1, ANKRD10, DCXR, HNRNPA3, P4HTM, PSD3, ERP29, TIMP1, REEP5, SMIM18, EEF1D, PCP4L1, UTP3, CXCL12, PICK1, P4HB, NDUFA3, RANBP10, PMM2, ID3, PKIA, RPL15, UFM1, NDRG2, ZNF701, PPP6R3, MED16, CDA, MORF4L2, DBI, RPS15, VPS13D, UBE2L3, R3HDM1, MGST3, GOLT1A, LHPP, ST8SIA3, BRI3, LPP, ZNF789, OXCT1, RYBP, IFT20, RIF1, PRMT7, MAFF, TPM3, DBN1, MDH1B, EEFSEC, DLG4, HNRNPH2, ATF7, XPO6, RPL3, PTP4A3, C20orf202, ZNF623, SLC9D1, NSG1, RPL35A, HDAC8, CENPV, ZNF883, RLIM, BRD7, ID1, MAP4, ADIRF, PDE7B, ITPA, GNG4, ELOC, SLC25A33, LLPH, ASB2, TAC3, RAB3C, CHCHD7, ACTB, SDSL, CKS2, KCNIP4, RBP1, FLYWCH2, EEF1A2, CDK2AP1, GOLT1B, ANXA1, RBM39, SPACA9, HRK, ZBTB48, MAP1LC3B2, BORCS5, DPP3, USP30, LYRM4, VAT1L, AP4B1, RWDD1, PRKCE, SECISBP2L, RGCC, CTSB, SMPX, ITGB1BP1, MRPS6, CSRP1, SPRY4, AQP1, CCND3, TSLIG1, SUCLA2, CRADD, ST8SIA1, ACER2, MISO1, PREX1, AHNAK, SDHC, PSMB4, PPIA, SLC44A1, KIF13B, MBP, PTS, ZNHIT3, STAMBP, GTPBP8, GOLM1, ATP5F1B, SYT5, COQ8A, ADD3, TJP1, TOM1, SGIP1, RPS17, DYNC1LI2, RNF141, CEP78, ZNF461, PRPF19, ASXL2, POLR2M, SFXN1, CCNG2, NRCAM, RND2, NDUFA13, TXLNG, PTPA, CUL2, ZEB1, POLR2I, FUT8, PRKCD, RHBDD1, PRKAR2B, MTX2, REEP3, PMS2, ZNF624, CAMK2A, GNPTAB, DNAJC5G, SH3YL1, PPM1K, PLCB1, SETD7, RNF130, SPANXN3, MMP24OS, MDK, STK4, NPY, MZT2B, PRKN, CPNE8, CTSC, ZNF521, UBR7, TMEM134, GPM6B, MT1E, MZT1, OSGEP, CTTN, PGM2L1, VWA8, C6orf62, SNTA1, GABARAP, PPP6R2, KLC1, PARD6B, RPS28, MYLK, PDZD11, GRK4, GCHFR, METTL9, TIMM50, MCRIP2, KIDINS220, ITM2C, ZNF891, EAF2, HPSE, TCEAL7, NCOA5, MAMDC2, TMEM127, GREB1, SMC6, DDX23, STMP1, PLEKHG5, CALM1, TBC1D26, SLC1A3, ANAPC13, BCL7C, RPS26, RRAD, GTF2IRD2, RIC3, KCNIP3, ABRACL, GAL, MYL9, DUSP26, C1orf21, ZNF449, MOCS2, FZD3, PYY, CDV3, NFATC2IP, SEMA6A, ANP32A, MAST4, SMIM22, TIMM13, TIMM8A, NCKAP5, CCDC32, PRRG1, PDE4DIP, GREM1, ZFYVE21, HEPACAM, WFDC2, ATP6V1H, UQCRH, COA1, NINJ2, MESD, WDR7, MCRIP1, FAM241A, RAP1B, SNN, INTS6, PPP1R18, RPS11, PKM, KATNA1, PDXDC1, APOD, COXFA4L2, SEM1, PXMP4, CDC42SE2, TOMM20, SLC48A1, FAM151B, TPT1, MTMR10, ADD2, PHYKPL, CCDC25, AKAP19, ACER3, SSBP4, ALG11, DNM1L, PEAK1, LYRM7, SCAMP5, TOX4, S100A6, GSK3A, RMND5A, ERICH5, C1orf54, SEMA7A, GALNT14, CDC37, CDH10, GPANK1, DCTN3, G0S2, ZNF706, THAP11, APLP2, IFI16, HABP4, UQCRC2, PAIP2, MGRN1, COX16, ATP5PF, CCDC3, MED11, POGK, ABCE1, NTM, AMACR, SSBP3, ATP6V0D1, TRMO, DUSP3, DCTN2, ZHX3, MAPT, RAB3A, NDUFAF8, SPOUT1, RPL37, TSC22D1, C8orf88, ABR, S100Z, PSMA3, SNAP25, LTA4H, GATM, PSPC1, NPC2, NPB, DPYSL2, TRIM27, STRBP, CYSTM1, SMIM12, EIF2S3B, NFU1, CALB1, TMEM222, STAT3, TRAPPC2, ILK, PNMA8A, SLC7A11, ZC3H14, RPRM, UBE2D2, IQSEC3, SLC36A4, RNF8, MT-ATP8, IMMP2L, CRYL1, ZDHHC5, CNTN2, PCBD2, TUBB2A, PTPN7, HTATIP2, MPPED1, CC2D2A, TUBB6, TRAPPC6A, PHETA1, HINFP, PDCD11, PLEKHA6, NAA15, NDUFV1, TMEM41B, AP5M1, CWC27, MMP16, MAP2K5, SYNJ1, RPS3, SV2B, GPHRA, EXTL3, EIF4G2, CADM1, SC5D, VRK1, TMEM254, MED10, MGST2, PTPN14, CPSF7, USP13, CD160, SMIM30, AP2S1, ZNF75A, LYSMD2, TRIM45, PTTG1, RTN2, ARL5A, PFN1, ZC3HC1, NCKAP1, CHLSN, NPFFR2, PFN2, BEX4, DNM3, ATP2A1, FXYD3, SH3GLB2, RASSF3, GDE1, KIAA1191, MAX, BAG5, ETFB, HMGCLL1, TRIM16, C3, HHIP, CROT, RALYL, PAK5, TACC2, KDM2B, NBDY, ZNF770, RASGEF1A, C2orf76, SMAD2, MAP2K2, PMAIP1, GSTZ1, ATP5F1A, TPM4, SCAMP1, MAP2K7, WDR45B, ACSL3, CMC2, SHC1, TMEM203, COTL1, AXIN2, SPATA33, CD24, PLCD3, CYFIP2, ZFP28, TPM2, MTFMT, SH2D6, GLRX, TTC21A, ACYP2, AKAP5, ZNF738, FARP1, PTMA, TASP1, PSMD7, YARS2, MINDY1, MRPL42, SPICE1, PNISR, ACYP1, FAM241B, ARIH2, ATP6AP1, IL5, TCEANC2, ZNF33A, API5, EIF3E, HACL2, SENP5, DCP2, SMCO4, WDR19, EIF3K, KIF1A, CDC42SE1, LEMD1, PBX3, GSTM3, ELL, PPP2R2B, PCDHB14, GRIA1, RAD50, SCN2A, AP3S1, CENPW, BEND6, CRYAB, SH3BGRL3, DERA, EPB41L3, ZNF493, UCHL1, MED21, TAC1, SH3GL1, PLAC8, C5orf63, MSMP, ATP6V1C1, CPLX1, GRB2, FGF7, CPNE4, PAIP2B, SLC18B1, RIMKLB, DDAH1, CRYM, UQCRHL, CCDC61, DYRK4, FABP7, PNOC, DGKE, LARP1, PTPRD, UTS2, NATD1, MCRS1, NECAB1, DOCK11, GNPDA2, CYYR1, PDE1C, DNAJC15, PLS3, POLR2F, BCL7B, VSTM2L, RETREG2, ARPP19, MAP1LC3B, SMURF2, TMEM167A, PSD2, ZNF274, LYRM1, YPEL4, AZIN2, PLN, PIP4P2, RPS4X, DLG2, SLC12A5, CS, FABP6, CCS, RIPPLY2, SRI, TMEM107, PIP5K1C, UBL3, ZNF483, CNRIP1, EPHB6, RNF115, FAM107B, LRRC73, TANK, AK5, PEA15, RTL8A, TPD52L1, DYNC1H1, PRKAA2, RAB9A, ACTN1, TMEM234, CDC42BPA, ANXA11, MMAB, PSIP1, PLEKHB1, ZBTB4, RPS2, RNF6, VEZT, SLC16A3, SETDB2, USP8, LARP6, TAF15, TMEM208, SRP9, SOX1, NEO1, YWHAE, UGP2, FAM50A, RNF4, DCTN6, GNAS, PSMD4, SST, NEK6, ZNF407, RPH3A, MRPS16, DLAT, CPA6, DIXDC1, XYLT2, EPB41L1, ZNF132, LSM5, RPL41, TRIM37, IFT43, KMT2C, ERVK3-1, PSMD13, TNPO2, PSD, SCRIB, CEND1, SFSWAP, VPS29, ANAPC16, NUDT2, TOP3A, ZNF385A, IPO11, AP2M1, BTF3L4, DLL1, MIER1, HSDL1, IRS1, SLC25A26, IQSEC2, SMARCA5, REV1, FAM162A, S100A10, CIT, PLD3, TSPAN5, RASL10A, BRD3OS, MYLIP, NBN, XRCC5, TOX2, SPAAR, PPP1R1C, GRIA2, POC1A, CTAGE1, CTXND1, PSMD10, GATB, C9orf85, TTC1, SOX5, SPINK8, WWOX, GAS1, POLE3, CCK, CCL2, TMSB10, PRR13, KCNA5, BHLHE22, GFPT2, NXNL2, NDUFA10, BICD2, VPS35, NCAN, ATP6V1G2, NIPSNAP2, C14orf132, NYAP2, NECAP1, DYNLRB1, TMBIM6, THTPA, AXL, CBX3, APTX, PDE6H, NSFL1C, FADS3, TPM1, ADCY2, RHBDL3, TRPC5OS, SVIP, SMAD3, SNX19, BRPF1, FAM219B, RRM2B, ASCC1, COMMD5, NREP, TSEN15, SIKE1, GCSAML, MTHFS, ACADVL, SF3B1, NDUFA5, SRSF5, FOCAD, ZNF765, ZMAT4, RNF32, STXBP6, SMIM3, PCSK6, CUL3, ECE1, MEF2D, TBCCD1, ATG4C, LAMTOR3, KITLG, KCNE1, CCSER1, CDKN1B, MAPK3, VDAC3, CCDC86, SELENOW, NAP1L5, ARL6IP5, GYPC, GKAP1, RAD54B, FAM24B, RDX, POLR3D, CLTC, CFL2, SLC25A39, METAP2, SSB, NCBP2, CTNNBIP1, PIGT, NNT, IPO8, SH3KBP1, UFD1, ABHD10, ATP6V1E1, CHD5, COL9A1, MT3, COQ6, NDUFA12, HAX1, PPARGC1A, SORT1, CRCP, DPCD, AGBL5, CDKL5, EML2, MPI, PREB, SRC, AMPH, HMGN2, NSUN4, FAR1, HDAC5, EIF5AL1, CRMP1, POLR2H, ATXN7L3B, C11orf71, PTMS, NNAT, RNF187, SLC31A1, GNG12, SBF1, APRT, NFX1, RPL30, NEDD4L, GNG3, SNX6, SAP30L, MTURN, PAPOLA, HOPX, SUMO1, YWHAH, ARPP21, TYW2, SLC3A2, GNA12, GCLC, CCDC179, CLPX, CELF3, PNKP, EPC2, TUBA4A, NYNRIN, SCNN1D, SUPT4H1, TWSG1, RABIF, ATOX1, STMN2, FABP5, USP53, GINS4, TMEM9, PKIB, CTXN1, BLCAP, GLG1, SH3GLB1, SUMO3, PXN, ZNF704, STX17, FBXO31, MAP1B, SYT1, ERGIC1, LMO4, ZNF593, RPS27, TSPYL4, SSX2IP, PSMD14, AGTRAP, IQCF1, ERN1, IGF1R, NAP1L2, SATB2, SUB1, CMC1, CCNB1IP1, DCDC2, ACTG1, EMX1, SH2B1, ARHGAP26, ATPAF1, NHLH2, LYLDT1, SS18L2, PPP1R2, SLC25A22, ECHDC1, NPPC, KIAA1549L, ADAMTS8, TOR1AIP2, CARTPT, IQCE, TULP4, SPAG9, FZD7, AKR1A1, SLC1A4, IPO7, SUSD1, PPP1R1A, CACNA1E, SEH1L, COX7C, DDT, CIRBP, SPTSSB, PDCD6IP, FDPS, EFHD1, HNRNPU, PHLDA2, PLA2G5, KCNB1, PHF5A, DYNLL2, ERI2, NIPBL, SLC1A2
